Paper: PMC10915401
Source: Rummagene, which extracts columns of genes from supplementary tables. Genes are given as human symbols even where the study used another organism, and not in the table's order.

Column: main.nxml-Table_1-Gene
Genes (6): BCL2, HSP90B1, HSPA5, MAP2K1, MAPK1, MAPK3
